Paper: PMC8991526
Source: Rummagene, which extracts columns of genes from supplementary tables. Genes are given as human symbols even where the study used another organism, and not in the table's order.

Column: main.nxml--Gene
Caption: quality gene expressions in LTL muscle in KC and KHS groups were described in **Table 4**  Heat stress influence on the expression patterns of different target genes in relation to the house keeping genesMSTNKHSCAPN1CAPN2CASTCRYADAGTHSF1HSP10HSP27HSP40HSP60HSP70HSP90HSP110
Genes (9): CAST, HSPA1A, CAPN2, HSPD1, HSF1, CAPN1, MSTN, HSPE1, MAP4K5

Column: mmc1.docx-11-Unnamed_0
Caption: Supplementary Data 1
Genes (8): CAST, MSTN, CAPN2, HSPE1, CAPN1, HSF1, HSPD1, HSPA1A
